Paper: PMC12492643
Source: Rummagene, which extracts columns of genes from supplementary tables. Genes are given as human symbols even where the study used another organism, and not in the table's order.

Column: 12890_2025_3928_MOESM1_ESM.docx-0-Gene
Genes (15): ACOD1, CLEC6A, CMPK2, DHX58, DRAM1, GAPDH, MYO10, OAS2, OAS3, OASL, PARP14, POU2F2, RTP4, TNIP3, TNS1
